Gene lists read by software from the paper's tables and supplementary files (Rummagene). Names were converted to human gene symbols, whatever the organism studied; row order is not kept.

Genes (12): ALK APC ATM EGFR ERBB2 NPM1 PDGFRA PIK3CA PTEN RET SMAD4 TP53
Column: main.nxml--Gene
Caption: Bio-Rad. Laboratory E assays are given in Table 3 and laboratory F assays in **Table 4**  Primer and Probe Sequences for Digital PCR Assays Laboratory FAPCATMEGFRERBB2RETNCOA4/RETNPM1PDGFRAPIK3CAPTENSMAD4TP53ALKTPR/ALK

Genes (27): AKT1 ALK AR BRAF CTNNB1 DDR2 EGFR ESR1 FGFR1 HRAS IDH1 IDH2 KIT KRAS MAP2K1 MAP2K2 MET MTOR NRAS NTRK1 NTRK3 PDGFRA PIK3CA RET ROS1 SMAD4 TP53
Column: mmc5.docx-0-Gene
Caption: Supplemental Table S3

Genes (20): APC BRAF CTNNB1 EGFR FGFR3 FLT3 FOXL2 GNA11 GNAQ GNAS IDH1 JAK2 KIT KRAS MPL NRAS PDGFRA PIK3CA RET TP53
Column: mmc3.docx-0-ame_Gene_ID
Caption: Supplemental Table S1

Genes (7): ALK BRAF EGFR KRAS MET NRAS PIK3CA
Column: mmc6.docx-0-Gene
Caption: Supplemental Table S4

Paper: PMC6626992
